Gene lists read by software from the paper's tables and supplementary files (Rummagene). Names were converted to human gene symbols, whatever the organism studied; row order is not kept.

Genes (12): CCL3 CXCL1 FLT1 IL1B CTLA4 CD86 IL15 CTSK CD80 CXCL12 IL18 CXCL6
Column: genes-09-00608.nxml--Gene1
Caption: p-value for each of the 20 pairs of genes for each of the methods (**Table 5**)  The p-values of the gene pairs detected to interact from different methods. The p-values with bold font mean they are significantGBDcorAP-1CXCL12GM-CSFCTSKCTLA4CXCL1IL15CD86TGFβCD80CXCL6FLT1CCL3IL-18IL-1

Paper: PMC6316506
